Gene lists read by software from the paper's tables and supplementary files (Rummagene). Names were converted to human gene symbols, whatever the organism studied; row order is not kept.

Genes (28): BRAF CAPN13 CCND1 CDK20 COPE COPZ1 CPT1C DNM3 EPHB4 GNG7 GPX7 GRPR MAP4K5 MASTL MMAA NUDT9 OXTR PARP15 PLA2G15 RASD1 REM2 RGS3 RIPK3 RPS6KC1 SRPK1 TAOK2 TUFM UBE2E2
Column: oncotarget-06-34629.nxml--Gene_Symbol
Caption: genes. siRNAs were picked from library plates and transfected manually in triplicate on Nthy-ori 3–**1**  List of the confirmed hits after the primary screeningMASTLPLA2G15COPERGS3CCND1RASD1NUDT9OXTRBRAFCOPZ1MAP4K5EPHB4DNM3REM2SRPK1PARP15RPS6KC1RIPK3CAPN13GNG7TAOK2UBE2E2TUFMMMAAGRPRCPT1CGPX7CCRK

Genes (1408): ABCA10 ABCA13 ABCB1 ABCB4 ABCC8 ABCE1 ABCG8 ABHD2 ABHD3 ABLIM3 ACOT12 ACSBG2 ADAD1 ADAM11 ADAM15 ADAM19 ADAM2 ADAMTS1 ADAMTS2 ADAT1 ADCY4 ADCYAP1R1 ADGRE1 ADGRF3 ADGRF4 ADGRG2 ADGRG4 ADGRG7 ADGRL1 ADGRV1 ADHFE1 ADPGK ADRA2A ADRA2C ADRB3 AGBL5 AGFG1 AHSA1 AIFM3 AKT3 ALB ALDH18A1 ALG8 ALYREF ANGEL2 AP4E1 APOBEC3D APOBEC3F APOBEC3G AQR ARHGAP27 ARIH1 ARSG ARSK ASIC2 ASPA ASRGL1 ASTL ATF7 ATG4B ATN1 ATP13A4 ATP1A3 ATP2A1 ATP2B3 ATP4A ATP6V1C2 ATP8B1 ATXN1 AURKB AVPR2 B3GNT5 B4GALNT1 B4GALNT4 BAP1 BDKRB1 BHLHA15 BIRC7 BLMH BMP2K BMPR1A BMX BPNT1 BRD1 BRD4 BRDT BRPF1 BRS3 BTBD1 BTF3 BTN1A1 BUB1B BUD23 C1R C1S C3AR1 C5AR1 CA1 CA4 CA5A CACNA1B CACNA1C CACNG1 CACNG7 CACYBP CAD CALCR CALCRL CAMKK2 CAMP CAPN10 CAPN2 CAPN5 CARHSP1 CARS1 CASD1 CASK CASP10 CASR CAT CATSPER4 CCIN CCL27 CCL7 CCL8 CCNA2 CCNB1 CCR3 CCR6 CCR7 CCR8 CCR9 CCRL2 CD163L1 CD2 CD9 CDC37 CDC42BPB CDC45 CDC5L CDC7 CDCP2 CDH17 CDK11A CDK11B CDK13 CDK14 CDK17 CDK19 CDKL1 CDKL2 CDKL5 CEACAM1 CELSR1 CELSR2 CENPC CENPE CFL2 CFLAR CFTR CHIT1 CHRM1 CHRM2 CHRM4 CHRM5 CHRNA1 CHRNA2 CHRNA4 CHRNA7 CHRNE CHSY1 CHTF18 CIB3 CILK1 CKAP5 CLCA1 CLCN3 CLCN5 CLEC4C CLEC4F CLIC2 CLTA CLTB CLTC CMKLR1 CNGA1 CNGA3 CNKSR1 CNP CNR1 CNTF CNTFR COG4 COPA COPB1 COPB2 COPG1 COPS2 COPS3 COPZ1 CP CPA4 CPD CPEB3 CPSF2 CPSF6 CPT1C CRB2 CREBBP CREBZF CREM CRHR1 CRIP1 CRY2 CSE1L CSF3R CSNK1A1 CSNK1D CSNK2B CTDP1 CTNNA2 CTNNAL1 CTSC CTSV CTSW CWC27 CXCR2 CXCR4 CXCR6 CYB5R3 CYC1 CYP11A1 CYP1A1 CYP1A2 CYP2A7 CYP2C8 CYP4A22 CYP4V2 CYP4Z1 CYSLTR1 CYSLTR2 DAD1 DARS1 DBI DBT DCC DCN DCPS DCTN1 DCTN6 DDB1 DDI1 DDI2 DDOST DDR2 DDX11 DDX18 DDX24 DDX42 DDX54 DDX59 DECR2 DFFB DGUOK DHDH DHFR DHPS DHRS7C DHRSX DHX15 DHX16 DHX8 DIMT1 DIO1 DIO3 DIS3L2 DLAT DLD DLG2 DLG4 DLST DLX3 DLX4 DMC1 DNAH5 DNAH8 DNAI1 DNALI1 DNASE1L1 DNASE2 DNM2 DNMT3A DOCK6 DOK1 DONSON DPP7 DPYSL2 DPYSL4 DRD3 DRG2 DSC2 DSCAM DUSP16 DUSP18 DUSP22 DUSP26 DYNC1H1 DYNC1I1 DYNC1I2 DYNC1LI2 DYRK3 DYRK4 DZIP1L E2F7 EARS2 ECE2 ECEL1 EEF1A2 EFTUD2 EHMT2 EIF1AX EIF2S3 EIF3A EIF3B EIF3C EIF3D EIF3E EIF3G EIF3I EIF3J EIF4A2 EIF4E EIF4E3 EIF4EBP1 EIF4EBP2 EIF4G1 EIF4G3 EIF5 ELAC2 ELF3 ELF4 ELK1 ELP1 EMX1 ENPP3 ENPP4 ENPP7 ENTPD7 EP400 EPHA3 EPHA7 EPHX3 EPPK1 EPRS1 EPS15L1 EPX ERAP2 ERBB3 ERI1 ESAM ESCO1 ESPN EXOSC9 F2RL2 F5 F7 FADS6 FAM47B FAR1 FBXO44 FBXO45 FCAMR FES FFAR1 FGD2 FKBP9 FMNL2 FNTA FOLH1 FOLR1 FOXD4L3 FOXO3 FOXR2 FPR3 FREM3 FRMPD2 FTCD FTSJ3 FUCA1 FUCA2 FZD1 FZD10 FZD9 GAA GABARAPL2 GABBR2 GABRA3 GABRA5 GABRB1 GABRD GAD2 GALC GALK2 GALNT2 GALNT3 GALNT5 GATM GBA1 GBF1 GBGT1 GBP3 GBP5 GBP6 GCG GCGR GCHFR GCLC GCNT1 GDPD4 GFER GGH GGT1 GGT7 GHRH GLB1 GLP2R GLRA1 GLS2 GLUL GNB5 GNE GNL2 GNMT GOT1L1 GPAT4 GPN1 GPR107 GPR108 GPR132 GPR135 GPR142 GPR146 GPR149 GPR151 GPR152 GPR155 GPR157 GPR158 GPR160 GPR17 GPR171 GPR173 GPR18 GPR183 GPR19 GPR21 GPR26 GPR3 GPR31 GPR34 GPR35 GPR37 GPR37L1 GPR39 GPR45 GPR55 GPR75 GPR83 GPR84 GPR87 GPRC5A GPRC5B GPRC6A GPX4 GRIN2A GRIN3A GRIP2 GRM2 GRM3 GRM5 GRM7 GSC GSPT1 GZMA GZMH GZMK HACL1 HCAR3 HCN2 HDAC1 HDC HELLS HES1 HK2 HLTF HMGCS1 HNRNPL HOXA1 HOXB7 HOXC13 HOXC4 HOXC5 HOXD3 HP HPN HRH3 HS3ST5 HSD17B8 HSDL1 HTATSF1 HTR1B HTR3D ICAM2 ICAM5 IDE IFIT5 IGF2BP1 IGF2BP3 IGSF10 IHH IKBKB IKBKE IKBKG IL20RB IL5 ILDR1 IMP4 IMPDH1 INCENP INPP5F INSRR IRAK2 IRAK4 ITGA10 ITPK1 ITPR1 ITSN1 JAK1 JMJD6 KAT6A KAT8 KCND2 KCND3 KCNE1 KCNF1 KCNG2 KCNH2 KCNH5 KCNH6 KCNH8 KCNK1 KCNK13 KCNK3 KCNK6 KCNMA1 KCNMB1 KCNMB4 KCNT2 KCNV2 KCTD10 KCTD3 KCTD9 KEL KERA KHDRBS1 KHDRBS2 KIF15 KIF19 KIF4B KIF9 KISS1R KLHL10 KLHL18 KLHL2 KLHL20 KLK6 KMO KRR1 KRT23 KSR1 LATS2 LBX1 LCLAT1 LCORL LCTL LDHB LDHD LGI3 LGMN LGR5 LHPP LHX6 LHX9 LILRA3 LONP1 LPAR4 LRGUK LRP8 LRRC32 LSM2 LSM3 LSM4 LSM5 LSM6 LSM7 LSM8 LTA4H LTB4R LTF MAGI1 MAGI2 MAN1C1 MAP2K1 MAP2K3 MAP2K4 MAP2K5 MAP2K6 MAP3K10 MAP3K11 MAP3K13 MAP3K20 MAP3K4 MAP3K6 MAP3K7 MAPK1 MAPK13 MAPK3 MAPK6 MAPK7 MAPK8 MAPK9 MARCHF3 MARCO MAST3 MC1R MC2R MC3R MC4R MCHR2 MCOLN1 MCOLN2 MED14 MEF2B MEGF9 MEP1B METTL16 MFHAS1 MFNG MGAT5 MID2 MIF MINPP1 MKNK1 MMAB MME MMP1 MMP10 MMP13 MMP14 MMP15 MMP17 MMP24 MMP3 MPHOSPH10 MRC2 MRGPRE MRGPRF MRGPRX1 MRGPRX2 MS4A10 MSRB2 MST1 MTCH1 MTCH2 MTFMT MTMR11 MTMR4 MTMR6 MTMR7 MTNR1A MTO1 MTREX MUSK MVK MYC MYH13 MYH14 MYL10 MYL3 MYL7 MYLK2 MYO18A MYRIP NAA10 NAALADL1 NAT9 NCBP1 NDUFB6 NEGR1 NEK2 NELFE NELL2 NETO1 NFE2L2 NFKB2 NFYB NGFR NINJ2 NIT1 NKTR NME1 NME3 NME4 NMNAT2 NMUR2 NOC4L NOL6 NOP14 NOP2 NOP58 NPFF NPFFR1 NPSR1 NPVF NQO1 NQO2 NR0B2 NR1H4 NR1I3 NR5A1 NR6A1 NRBP2 NRDC NRGN NT5C2 NTSR2 NUDC NUDT21 NUDT4 NUDT5 NUF2 NUFIP1 NUP107 NUP160 NUP214 NUP42 NUP62 NUP85 NUP93 NUP98 NXF1 OBP2B OFD1 OGFR OLIG1 ONECUT3 OPCML OPN3 OPN4 OPRD1 OPRK1 OPRL1 ORC3 OSBP2 OSBPL10 OSCAR OXER1 OXSR1 P2RY1 P2RY12 P2RY14 P2RY6 PABPN1 PAK2 PAK6 PAOX PAPPA PAPSS1 PAQR8 PARG PARP9 PCDHA10 PCDHA3 PCDHB1 PCDHB3 PCDHGA6 PCDHGC4 PCSK1 PCSK5 PDC PDCD11 PDCD4 PDE12 PDE3A PDE3B PDE4C PDE4D PDE6H PDGFRB PDIA5 PDXK PDXP PECAM1 PES1 PEX12 PEX13 PEX6 PFAS PFKFB3 PFKL PGA5 PGAM1 PGAM2 PGD PGGT1B PGK2 PGM1 PGM3 PGM5 PHF19 PHKA1 PHTF2 PHYH PI3 PI4KB PIGC PIGF PIK3C2G PIK3CG PIK3R3 PIM1 PIN1 PINK1 PIP5K1A PITPNA PITRM1 PITX2 PKD1 PKMYT1 PKN1 PKP1 PLA2G2A PLA2G2D PLA2G4A PLA2G6 PLAT PLCB3 PLCG1 PLCL1 PLD1 PLD3 PLG PLK1 PLOD1 PLPP2 PLPP3 PLS1 PLXNA1 PLXNA2 PLXNB3 PMPCB PMS1 PMS2 PNLIPRP1 PNLIPRP2 PNMT PNN PNPT1 POLA1 POLD1 POLD2 POLD3 POLE POLE2 POLG POLI POLR1A POLR1B POLR2A POLR2B POLR2C POLR2E POLR2F POLR2G POLR2H POLR2I POLR2J POLR2J3 POLR2K POLR2L POLR3A POLR3F POLR3G PON1 PON2 PON3 POP7 POR POSTN PPARG PPAT PPFIA4 PPIA PPIC PPM1L PPP1R11 PPP1R12C PPP1R14B PPP1R15B PPP1R16A PPP1R3F PPP2R1A PPP3CA PPP5C PPP6R1 PPT1 PRC1 PREP PRICKLE2 PRKAA2 PRKACB PRKAR2B PRKCA PRKCD PRKCG PRKCH PRKCI PRKCSH PRKDC PRKX PRMT3 PROC PRODH PROP1 PROX2 PRP4K PRPF19 PRPF31 PRPF6 PRPF8 PRPS2 PRSS1 PRSS12 PRSS33 PRSS54 PRTFDC1 PRTN3 PSMA1 PSMA2 PSMA3 PSMA4 PSMA5 PSMA6 PSMA7 PSMB1 PSMB10 PSMB2 PSMB3 PSMB4 PSMB5 PSMB6 PSMB7 PSMB9 PSMC1 PSMC2 PSMC3 PSMC4 PSMC5 PSMC6 PSMD1 PSMD11 PSMD13 PSMD14 PSMD2 PSMD3 PSMD6 PSMD7 PTAFR PTDSS2 PTGDR PTGDR2 PTGER2 PTGFR PTGR3 PTH1R PTK2 PTK2B PTK6 PTK7 PTPN14 PTPN21 PTPN23 PTPN9 PTPRC PTPRF PTPRH PTPRM PTPRN2 PUF60 QPCT RAB13 RAB27A RAB37 RAB3IP RAB40A RAB43 RABIF RAD23A RAD23B RAD51C RAD51D RAD52 RAD54B RAE1 RAN RANBP2 RAPGEF4 RAPSN RARG RASA2 RASGRP3 RBBP6 RBM25 RBM45 RBM4B RBMX RBMXL2 RBMY1F RBX1 RCE1 RDH12 RET RFC3 RGL2 RGR RGS1 RGS13 RGS17 RGS20 RGS3 RHD RHEBL1 RHO RILP RIPK1 RIT1 RNASE1 RNF152 RNGTT RNPS1 ROR1 ROS1 RP2 RPA1 RPE RPIA RPL17 RPL4 RPS16 RPS6KA1 RPS6KA2 RPS6KA6 RRAS RREB1 RRH RRM1 RRM2 RTN4RL1 RUVBL1 RUVBL2 RXFP2 RXRG RYK S100A11 S100A6 S1PR1 S1PR3 SAA4 SALL4 SAMHD1 SCAMP5 SCARA5 SCARB2 SCD SCG5 SCN4A SCN5A SCN7A SCP2 SDHD SENP8 SEPHS1 SEPHS2 SEPTIN10 SEPTIN4 SEPTIN5 SERPINA1 SERPINA11 SERPINA4 SERPINA6 SERPINA9 SERPINB3 SERPINB7 SERPINB8 SERPINE1 SERPINI1 SERPINI2 SF3A1 SF3A2 SF3A3 SF3B1 SF3B3 SF3B4 SF3B6 SFPQ SGCG SHC2 SHKBP1 SHMT1 SHOX2 SIAH2 SIRPA SKP1 SLC10A4 SLC11A1 SLC12A1 SLC12A9 SLC14A1 SLC15A1 SLC16A8 SLC17A3 SLC1A2 SLC23A3 SLC25A18 SLC25A41 SLC25A43 SLC26A11 SLC26A6 SLC26A7 SLC29A1 SLC2A12 SLC2A14 SLC2A2 SLC2A4 SLC2A5 SLC31A2 SLC37A2 SLC39A5 SLC39A7 SLC3A1 SLC4A1 SLC4A2 SLC4A3 SLC52A2 SLC5A12 SLC5A3 SLC6A19 SLC6A3 SLC6A4 SLC6A9 SLC71A1 SLC7A1 SLC7A11 SLC7A13 SLC8A3 SLC9C2 SLCO1B1 SLCO2A1 SLPI SLU7 SMARCA1 SMARCA2 SMARCB1 SMARCD2 SMC1A SMC2 SMG1 SMNDC1 SMPD1 SNAI1 SNAI2 SNRNP200 SNRNP70 SNRPA1 SNRPB SNRPD1 SNRPD2 SNRPD3 SNRPE SNRPF SNRPG SNTA1 SNTB2 SNW1 SOD2 SOD3 SOX15 SOX4 SOX9 SP140 SP2 SPAG4 SPDEF SPI1 SPOCK1 SPRR2B SPRR4 SPSB2 SRC SRI SRM SRMS SRP14 SRP54 SRSF1 SRSF2 SRSF3 SRSF5 SRSF7 SRSF9 SRY SSBP4 SSH2 SSRP1 SST ST3GAL1 ST3GAL4 ST6GALNAC3 ST6GALNAC4 ST8SIA1 STAR STAT5B STC1 STK10 STK17B STK24 STK3 STK4 STOML3 STXBP4 SULT1C2 SUPT5H SUPT6H SUV39H1 SYMPK SYN1 TAAR2 TAAR5 TAAR9 TAB2 TAC1 TAC3 TACR1 TACR3 TAF1 TAF13 TAF9 TAGAP TALDO1 TAP1 TAP2 TAPBP TARS1 TBC1D9 TBP TBR1 TCAP TCEA3 TDRD7 TEKT1 TESK1 TEX13A TFAP4 TFIP11 TGFB3 TGFBI TGFBR1 TGFBR2 TGM7 TH THAP8 THBS1 THOP1 THRA TIAL1 TIAM1 TIMP3 TIPARP TKT TLK1 TLN1 TLR2 TLR4 TMEM123 TMPRSS11E TMPRSS12 TMPRSS2 TMTC1 TNFAIP1 TNFRSF6B TNK1 TNK2 TNN TNNC1 TNNC2 TNNI3 TNNI3K TNNT1 TPMT TPP2 TPR TPRA1 TPSG1 TPST1 TPX2 TRAF6 TRDN TREX2 TRHR TRIM13 TRIM32 TRIM42 TRIM50 TRIM52 TRIM65 TRMT11 TRMT2A TRPM3 TRPM6 TRPV4 TRRAP TSSK2 TTC1 TTC16 TTC8 TTLL10 TTLL11 TTLL3 TTPA TUBB TUBB1 TUSC3 TWF1 TXK TXN TXN2 TXNDC2 TYMS TYR U2AF1 U2AF2 U2SURP UBA1 UBE2F UBE2I UBE4B UBL5 UBR1 UBTF UGDH UGP2 UPB1 UPF1 USP1 USP15 USP22 USP26 USP27X USP30 USP31 USP32 USP38 USP39 USP5 USPL1 UTP14A VDR VENTX VIPR2 VSX2 WDFY3 WDR36 WEE1 WFIKKN1 WFIKKN2 WNT5B XAB2 XPNPEP1 XPO4 XPR1 XYLT2 YARS1 YWHAQ ZC3H7B ZDHHC18 ZDHHC22 ZFP36L1 ZFP36L2 ZHX1 ZMAT2 ZNF106 ZNF281 ZNF384 ZNF385A ZNF385B ZNF653 ZNF683 ZNF695
Column: oncotarget-06-34629-s004.xls-Sheet1-Gene_symbol
Caption: seventeen genes emerged as indiscriminately lethal hits with 2/3 (163) or 3/3 (54) oligonucleotides (**Table S3**)

Genes (384): AASDH ACOX3 ACSL3 ACSS2 ACTN1 ACVR1B ACVR1C ADAT2 AFMID AGAP2 AGO1 AGPAT2 AGXT2 AIFM1 ALDH1A2 ALDH4A1 ALG2 AMZ2 ANGPTL6 ANXA1 ANXA4 AOAH APC APPL1 ARHGEF12 ATOH7 ATRIP AWAT1 B3GAT2 B3GLCT B3GNT2 BAHD1 BBOX1 BRAF BRSK2 BUB1 CACNA1D CACNB4 CAMK2D CAPN13 CAPSL CAPZA1 CASP2 CAV2 CAV3 CBS CCND1 CCR2 CDK2 CDK20 CDK6 CDKN1A CERK CFLAR CHAD CHD5 CHST9 CHUK CIT CLCN5 CLTC CNGB1 CNTF COPE COPZ1 CPT1C CRHBP CRIP2 CROT CRYAA CSAD CTNNA1 CTPS1 CYBB CYFIP2 CYTH3 DAZAP1 DDX1 DDX17 DDX3Y DDX42 DECR1 DEGS2 DERL1 DFFA DGKZ DHFR DHX29 DHX9 DLGAP1 DMRT1 DNAH9 DNASE2 DNM1L DNM3 DOC2A DOCK2 DPYS DSC3 DSG4 DYNLL1 ECHS1 EGLN1 EGR3 EPHB1 EPHB4 EREG ETFDH F2 FABP5 FANCA FCAMR FCRL3 FKBP6 FLG FLT3LG FMO2 FMR1 FOLR2 FOLR3 FOXK2 FOXR2 FSD1L FUBP1 FUS GABRA1 GABRB2 GAD1 GAK GALK2 GALNS GALNT8 GCH1 GFPT1 GH2 GHRHR GIPC3 GLMN GLO1 GMEB1 GMPS GNAQ GNAS GNG7 GNL1 GPAT4 GPR17 GPR39 GPR87 GPS2 GPSM2 GPT GPX7 GRPR GSTT2 GUCY2F HACD2 HAVCR1 HBEGF HDAC8 HECTD2 HERC2 HINT3 HIPK1 HK3 HKDC1 HMGCS2 HOXA2 HOXC11 HPX HS3ST2 HSDL2 HTR2A HTR3D IDH3B IDH3G IFIT1 IFNGR2 IGF1 IGSF10 IL6 IL7 IMPG1 INTS6 ITCH ITGA1 KCNA7 KCNK17 KRT36 KRT81 L3MBTL1 LDLRAD3 LILRB5 LRRC3B LYPLAL1 MALT1 MAP2K1 MAP4K5 MAPK14 MARCHF5 MARCKS MASTL MBOAT1 MBOAT2 MGAT4B MMAA MMS19 MMUT MSTN MTNR1B MTOR MUTYH MYL6B MYO3B NAA16 NKX2-3 NKX2-6 NMNAT1 NPEPPS NPY5R NRK NUBPL NUDT14 NUDT9 NXF2 OFD1 OSBPL8 OSR2 OTUB2 OXTR P2RX2 PARP15 PATE1 PCDHAC1 PCDHGB6 PCSK4 PDE10A PDE8B PDGFRA PDGFRL PFKFB3 PHGDH PIAS1 PIGB PITPNB PKIG PKN3 PLA2G15 PLD5 PLOD3 POLK POLR3H PPA1 PRICKLE1 PRKD3 PRKN PROCA1 PTBP1 PTPRR PUS3 RAB13 RAB5A RAET1E RAG2 RASA3 RASD1 RASEF RBM10 RBM24 RBP1 RBP5 RCAN1 RCBTB2 REM2 RFPL1 RGS20 RGS3 RIPK3 RNASET2 RNF215 RORB RPS6KA6 RPS6KC1 RSU1 SCO2 SDR9C7 SEC24B SELENOO SEMA5A SERGEF SERPING1 SGK1 SIGLEC10 SIGLEC11 SIGLEC12 SIGLEC5 SIM1 SIPA1L1 SIRPD SLC12A6 SLC15A3 SLC15A4 SLC16A11 SLC16A14 SLC17A3 SLC17A5 SLC22A17 SLC23A1 SLC25A14 SLC2A13 SLC2A14 SLC30A1 SLC30A2 SLC35A2 SLC4A11 SLK SMARCA5 SNCG SNX14 SNX25 SOX14 SPAG9 SPHK1 SRD5A3 SRPK1 SRSF12 ST3GAL5 STAU1 SULT2A1 SVOPL SYNPO2 TAGLN2 TAOK1 TAOK2 TDRKH TES THADA THNSL1 THRAP3 TIE1 TIGD4 TNFRSF6B TNFSF10 TNS2 TNXB TP53I13 TPBG TPMT TPPP TPSD1 TRAF2 TRAF3 TRERF1 TRIM5 TRIP12 TRO TSEN34 TSG101 TTC9 TUBA3C TUBA8 TUFM UBE2E2 UBE2F UBE2U UGT2B15 UGT2B17 UGT3A1 ULK2 UPRT UQCRQ VEGFC VPS13B WDR31 WNK4 WWP1 XPNPEP3 ZBTB7A ZCRB1 ZNF263 ZNF292 ZRSR2 ZSCAN9 ZYX
Column: oncotarget-06-34629-s003.xlsx-differential_hits-Gene_symbol
Caption: and thus were defined as “differential hits” (Figure 1C; hit list is reported in **Table S2**)

Paper: PMC4741478
